Paper: PMC5619914
Source: Rummagene, which extracts columns of genes from supplementary tables. Genes are given as human symbols even where the study used another organism, and not in the table's order.

Column: supp_3.5.e185_WebTables_e-1_to_e-3.xlsx-SuppTable2-Table_e-2_Single_SNPs_p_1_0_x_10-3_among_Hispanics_which_are_likely_to_affect_protein_binding
Caption: Data Supplement
Genes (126): AR ARID3A ATF1 ATF2 ATF3 BATF BCL11A BCL3 BCLAF1 BHLHE40 BRCA1 CBX3 CCNT2 CDX2 CEBPB CHD1 CHD2 CREB1 CREBBP CTBP2 CTCF E2F1 E2F4 E2F6 EBF1 EGR1 ELF1 ELK1 ELK4 EP300 ESR1 ETS1 EZH2 FOS FOSL2 FOXA1 FOXA2 FOXM1 FOXP2 GABPA GABPB1 GATA1 GATA2 GATA3 GATA6 GTF2F1 HDAC1 HDAC2 HDAC8 HMGN3 HNF4A HNF4G IKZF1 IRF1 IRF4 JUN JUND KDM5B MAFF MAFK MAX MAZ MEF2A MEF2C MTA3 MXI1 MYBL2 MYC NFATC1 NFIC NFKB1 NFYA NFYB NR3C1 NRF1 PAX5 PHF8 PML POLR2A POU2F2 PRDM1 RAD21 RBBP5 RCOR1 REST RFX3 RFX5 RUNX3 RXRA SAP30 SETDB1 SIN3A SIRAL2 SIX5 SMARCB1 SMARCC1 SMC3 SP1 SP4 SPDEF SPI1 SREBF1 STAT1 STAT3 STAT5A SUZ12 TAF1 TBL1XR1 TBP TCF12 TCF7L2 TEAD4 TFAP2A TFAP2C TRIM28 UBTF USF1 USF2 WRNIP1 YY1 ZBTB33 ZBTB7A ZKSCAN1 ZNF143 ZNF217 ZNF263
